Source: Rummagene, which extracts columns of genes from supplementary tables. Genes are given as human symbols even where the study used another organism, and not in the table's order.

Genes (38): CCL18 CCL7 CCL19 CCL3 CCL21 CCL17 CCL5 CCL26 CCL22 PPBP PF4 CCL15 CXCL14 CXCL8 CCL28 CCL24 CXCL12 CXCL5 CCL2 CCL20 CXCL16 CCL8 CXCL13 CCL27 CCL4 CXCL6 XCL2 CCL25 CCL16 CCL23 CCL11 CCL14 CXCL10 CXCL3 CXCL2 CCL13 CXCL11 CXCL9
Column: v1.xml-Table_1-Chemokine_family

Paper: PMC7613720
